Paper: PMC8474466
Gene lists read by software from the paper's tables and supplementary files (Rummagene). Names were converted to human gene symbols, whatever the organism studied; row order is not kept.

Column: main.nxml--Fusion_Partner
Caption: rearrangements to exon 20 of ALK have also been identified and listed separately in **Table 2**  List of Chromosomal Locations of Intergenic Translocations With Potential Fusion PartnersRIC8BLOC388942 (LINC01913)LRP1BMIR4431CENPA/DPYSL5CDH2CELF4CENPACHRNA7CNTNAP5COX7A2LDYSFFSHRGJB6LINC01210MEMO1MIR548ADMGST2PDCL3QPCTRAB10SLC8A1STK17BVTA1CDC42EP3aPR11-433C9.2 (PRPF31)RPSAUBXN2A
Genes (74): ADAM17 AKAP8L ALK AOPEP ATAD2B ATP13A4 BCL11A BIRC6 C12orf75 CAMKMT CEBPZ CEP55 CLIP1 CLIP4 CLTC CMTR1 CRIM1 CUX1 CYBRD1 DCHS1 DCTN1 DYSF EIF2AK3 EML4 EPAS1 FBN1 FBXO36 FUT8 GCC2 HIP1 ITGAV KIF5B KLC1 LCLAT1 LIMD1 LMO7 LYPD1 MPRIP MYT1L NCOA1 PHACTR1 PICALM PLEKHH2 PPFIBP1 PPM1B PRKAR1A RBM20 SEC31A SLMAP SMPD4 SOCS5 SORCS1 SOS1 SPECC1L SQSTM1 SRBD1 SRD5A2 STRN SWAP70 TACR1 TANC1 TCF12 TFG THADA TNIP2 TPR TRIM66 TTC27 VIT VKORC1L1 WDPCP WDR37 WNK3 YAP1

Column: main.nxml--Potential_Fusion_Partner
Genes (21): CDH2 CELF4 CENPA CHRNA7 CNTNAP5 COX7A2L DYSF FSHR GJB6 LRP1B MEMO1 MGST2 PDCL3 QPCT RAB10 RIC8B RPSA SLC8A1 STK17B UBXN2A VTA1
